Paper: PMC8236522
Source: Rummagene, which extracts columns of genes from supplementary tables. Genes are given as human symbols even where the study used another organism, and not in the table's order.

Column: Data_Sheet_1.docx-0-Gene
Caption: potential consequences of gene heterogeneity, nine patients with ALS carrying pathogenic variants were excluded (**Supplementary Material 1**)  Click here for additional data file
Genes (6): DAO DCTN1 FIG4 OPTN SETX SOD1
